Paper: PMC9307320 (part 13 of 25)
Source: Rummagene, which extracts columns of genes from supplementary tables. Genes are given as human symbols even where the study used another organism, and not in the table's order.

Column: si_table_6_ddac043.xlsx-vein-ensembl_id
Caption: (n = 10) and neovascular AMD (n = 2) donors across all cell populations (**Supplementary Material, Table S6**)  Click here for additional data file
Genes (1607): A2M, AAK1, ABCB1, ABHD17A, ABHD5, ABI2, ABL2, ABLIM1, ACAP2, ACKR1, ACKR3, ACTB, ACTG1, ACTN1, ACTN4, ACTR2, ACTR3, ACVRL1, ADAM10, ADAM15, ADAMTS1, ADAMTS9, ADAR, ADCY4, ADD1, ADGRF5, ADGRG1, ADGRG6, ADGRL4, ADIPOR2, ADIRF, AFDN, AFF1, AFF4, AHI1, AHNAK, AKAP12, AKAP13, AKAP9, AKT3, ALCAM, ALDH2, ALPL, AMD1, ANAPC16, ANKRD11, ANKRD12, ANKRD17, ANKRD50, ANP32B, ANP32E, ANXA1, ANXA2, ANXA5, AP2B1, AP2M1, APBB2, APLP2, APOLD1, APP, APPL1, ARF1, ARF4, ARF6, ARGLU1, ARHGAP26, ARHGAP29, ARHGDIA, ARHGDIB, ARHGEF12, ARID1B, ARID4B, ARID5A, ARID5B, ARIH1, ARL2, ARL4A, ARL5B, ARL6IP1, ARL6IP5, ARLN, ARPC1B, ARPC2, ARPC3, ARPC5, ARRDC3, ASAP1, ASH1L, ASXL1, ATF3, ATF4, ATF7IP, ATN1, ATP1A1, ATP1B3, ATP2A2, ATP2B4, ATP5F1A, ATP5F1B, ATP5F1C, ATP5F1D, ATP5F1E, ATP5IF1, ATP5MC2, ATP5ME, ATP5MG, ATP5MJ, ATP5MK, ATP5PD, ATP5PF, ATP5PO, ATP6AP2, ATP6V0E1, ATP6V1G1, ATP8B1, ATRAID, ATRX, B2M, B4GALT1, B4GALT5, BACH1, BAG1, BAG3, BAZ1A, BAZ2A, BAZ2B, BBLN, BBX, BCAM, BCAP29, BCAP31, BCL3, BCLAF1, BDP1, BEX3, BHLHE40, BIRC3, BIRC6, BLTP1, BMP2, BMP4, BMPR2, BNIP2, BNIP3L, BOD1L1, BPTF, BRAF, BRD10, BRD2, BRD4, BRI3, BRK1, BRWD1, BSG, BST2, BTF3, BTG1, BTG2, BZW1, C11orf58, C11orf96, C12orf57, C19orf53, C2CD4B, C5orf24, C6orf62, CA2, CA4, CALCOCO2, CALCRL, CALD1, CALM1, CALM2, CALR, CAMLG, CAMSAP2, CAMTA1, CANX, CAP1, CAPN2, CAPNS1, CAPZA2, CAPZB, CARD8, CARHSP1, CASP4, CAST, CAV1, CAV2, CAVIN1, CAVIN2, CBX3, CCAR1, CCDC47, CCDC50, CCDC68, CCDC71L, CCDC85B, CCDC88A, CCL14, CCL2, CCL23, CCN1, CCN2, CCND1, CCNI, CCNL1, CCNL2, CCNY, CCT6A, CD14, CD151, CD34, CD46, CD55, CD59, CD63, CD74, CD81, CD9, CD93, CD99, CDC37, CDC42, CDC42BPA, CDC42BPB, CDC50A, CDH5, CDK13, CDK17, CDKN1A, CDKN1B, CDKN1C, CDV3, CEBPB, CEBPD, CEBPZ, CEMIP2, CEP350, CERT1, CFAP97, CFDP1, CFH, CFL1, CFLAR, CGGBP1, CHCHD2, CHD1, CHD2, CHD4, CHD9, CHMP2A, CHMP3, CHMP5, CHST12, CHSY1, CHURC1, CIRBP, CITED2, CLDN5, CLEC14A, CLEC2B, CLEC3B, CLIC1, CLIC2, CLIC4, CLIP1, CLK1, CLTA, CLTC, CLU, CMIP, CMPK1, CNBP, CNKSR3, CNN3, CNOT2, CNOT8, CNTNAP3B, COL18A1, COL8A1, COMMD6, COPS9, COTL1, COX17, COX4I1, COX5B, COX6A1, COX6B1, COX6C, COX7A1, COX7A2, COX7A2L, COX7B, COX7C, COX8A, COXFA4, CP, CPD, CPE, CPEB4, CPNE3, CREBRF, CRIM1, CRIP2, CRK, CRYBG3, CSDE1, CSNK1A1, CSRNP1, CSRP2, CST3, CSTB, CTNNA1, CTNNAL1, CTNNB1, CTNND1, CTSB, CTSC, CTSD, CTSH, CTSL, CTTNBP2NL, CUL3, CWF19L2, CX3CL1, CXCL1, CXCL12, CXCL2, CXCL3, CXCL8, CYB5A, CYB5R3, CYCS, CYLD, CYP1B1, CYTH1, CYYR1, DAB2, DAD1, DAZAP2, DDIT3, DDIT4, DDX17, DDX18, DDX21, DDX24, DDX3X, DDX46, DDX5, DDX6, DEK, DEPP1, DHRS7, DHX36, DIPK2A, DIPK2B, DIS3, DLC1, DLG1, DLL1, DNAJA1, DNAJB1, DNAJB14, DNAJB4, DNAJB6, DNAJB9, DNAJC1, DNAJC15, DNAJC3, DNAJC8, DNASE1L3, DNMT1, DOCK9, DPYSL2, DST, DSTN, DUSP1, DUSP23, DUSP5, DUSP6, DUT, DYNC1H1, DYNC1I2, DYNC1LI2, DYNLL1, DYNLRB1, ECE1, ECH1, ECHDC2, ECSCR, EDF1, EDN1, EEA1, EEF1A1, EEF1B2, EEF1D, EEF2, EFCAB14, EFEMP1, EFNA1, EFNB1, EFNB2, EGFL7, EGR1, EHD4, EID1, EIF1, EIF1AX, EIF1B, EIF2AK2, EIF2S2, EIF3A, EIF3D, EIF3E, EIF3F, EIF3G, EIF3H, EIF3I, EIF3J, EIF3K, EIF3L, EIF4A2, EIF4A3, EIF4B, EIF4G1, EIF4G2, EIF4G3, EIF4H, EIF5, EIF5B, ELF1, ELF2, ELK3, ELK4, ELOB, ELOC, EMCN, EMP1, EMP2, EMP3, ENDOD1, ENG, ENO1, ENSA, ENTPD1, ENY2, EPAS1, EPB41L2, EPC1, EPHB4, EPHX1, ERBIN, ERG, ERH, ESAM, ETS1, ETS2, ETV6, EWSR1, FAM133B, FAM241A, FAU, FAXDC2, FBLN2, FCGRT, FCHO2, FDPS, FERMT2, FEZ2, FGFR1OP2, FILIP1L, FIS1, FKBP1A, FKBP2, FKBP5, FKBP9, FLI1, FLNA, FLNB, FLOT1, FLT1, FMO2, FN1, FNBP4, FNIP2, FOS, FOSB, FOSL2, FOXC1, FOXN3, FOXO1, FOXO3, FOXP1, FRY, FRYL, FTH1, FTL, FUS, FXR1, FXYD5, G3BP1, G3BP2, GABARAPL1, GABARAPL2, GADD45A, GADD45B, GALNT15, GAPDH, GARRE1, GAS6, GASK1B, GATAD1, GBP1, GBP2, GBP4, GCC2, GDF15, GDI2, GGNBP2, GIMAP1, GIMAP4, GIMAP7, GIMAP8, GINM1, GJA1, GLS, GLUL, GNAI2, GNAI3, GNAQ, GNAS, GNB1, GNB4, GNG11, GNG5, GNS, GOLGA4, GOLGB1, GOLIM4, GOLM1, GPATCH2L, GPBP1, GPX4, GRB10, GRN, GSN, GSTK1, GSTO1, GSTP1, GTF2B, GTF2I, GUK1, H1-10, H2AX, H2AZ1, H2AZ2, H3-3A, H3-3B, H4C3, HADHA, HADHB, HAPSTR1, HBEGF, HBP1, HDAC7, HDGFL3, HDLBP, HECTD1, HEG1, HERC2, HERPUD1, HES1, HEXIM1, HIF3A, HINT1, HIPK2, HIPK3, HLA-A, HLA-B, HLA-C, HLA-DMA, HLA-DPA1, HLA-DPB1, HLA-DQA1, HLA-DQB1, HLA-DRA, HLA-DRB1, HLA-DRB5, HLA-E, HLA-F, HMBOX1, HMGB1, HMGB2, HMGN1, HMGN2, HMGN3, HNRNPA0, HNRNPA1, HNRNPA2B1, HNRNPA3, HNRNPAB, HNRNPC, HNRNPD, HNRNPDL, HNRNPF, HNRNPH1, HNRNPH3, HNRNPK, HNRNPM, HNRNPR, HNRNPU, HOOK3, HP1BP3, HPCAL1, HSBP1, HSD17B12, HSP90AA1, HSP90AB1, HSP90B1, HSPA1A, HSPA1B, HSPA5, HSPA8, HSPA9, HSPB1, HSPD1, HSPE1, HSPG2, HSPH1, HYAL2, ICAM1, ICAM2, ICAM4, ID1, ID2, ID3, IDI1, IER2, IER3, IER5, IER5L, IFI16, IFI27, IFI44L, IFI6, IFITM1, IFITM2, IFITM3, IFNGR1, IFRD1, IGFBP2, IGFBP4, IGFBP5, IGFBP6, IGFBP7, IK, IL13RA1, IL1R1, IL33, IL33R, IL4R, IL6ST, IL7R, ILF3, INSIG1, INTS6, IPO7, IQGAP1, IRAK3, IRF1, IRF2BP2, ISCU, ITGA10, ITGA5, ITGA6, ITGAV, ITGB1, ITGB4, ITM2A, ITM2B, ITPKC, ITPRID2, ITPRIP, JAK1, JAM2, JMJD1C, JUN, JUNB, JUND, KANK3, KANSL1, KAT6A, KBTBD2, KCTD12, KDELR1, KDELR2, KDM5A, KDM6B, KDR, KDSR, KHDRBS1, KIDINS220, KIF5B, KLF10, KLF2, KLF4, KLF6, KLF7, KLF9, KLHL24, KMT2A, KMT2C, KMT2E, KPNA4, KPNB1, KRAS, KRT10, KRTCAP2, KTN1, LAMB2, LAMP1, LAMP2, LAMTOR4, LAMTOR5, LAP3, LAPTM4A, LARS1, LDB2, LDHA, LDHB, LDLR, LEPR, LEPROT, LGALS1, LGALS3, LHFPL6, LIFR, LIMA1, LIMCH1, LIMS1, LIMS2, LITAF, LMAN1, LMCD1, LMNA, LMO2, LMO4, LPAR6, LPP, LRG1, LRP5, LRRC1, LRRC32, LRRFIP1, LTBP3, LUC7L3, LUZP1, LY6E, LYST, MACF1, MAFB, MAFF, MALL, MAN1A1, MAP1LC3B, MAP3K11, MAP3K3, MAP3K8, MAP4, MAP4K4, MARCHF6, MARCHF7, MARCKS, MARCKSL1, MAST4, MAT2A, MBD2, MBNL1, MBNL2, MCL1, MDFIC, MDM4, MED13, MED13L, MEF2A, MEF2C, MESD, METAP2, MGAT1, MGAT4A, MGP, MGST2, MGST3, MIDN, MIER1, MIF, MKLN1, MKNK2, MLLT6, MMRN1, MMRN2, MOB1A, MORF4L1, MORF4L2, MPHOSPH8, MPZL2, MRFAP1, MRPL33, MRTFB, MSI2, MSN, MSRB3, MT2A, MTCH1, MTDH, MTPN, MTUS1, MYCBP2, MYCT1, MYH9, MYL12A, MYL12B, MYL6, MYLIP, MYO10, MYOF, MYRIP, MZT2B, N4BP2L2, NABP1, NACA, NAMPT, NAP1L1, NASP, NBDY, NCKAP1, NCOA3, NCOA7, NCOR1, NDFIP1, NDRG1, NDUFA1, NDUFA12, NDUFA3, NDUFB1, NDUFB2, NDUFB4, NDUFC1, NDUFC2, NDUFS5, NECTIN2, NEDD4, NEDD8, NEDD9, NEMF, NFAT5, NFE2L1, NFE2L2, NFIA, NFIB, NFIC, NFKBIA, NFKBIZ, NHERF2, NIPBL, NKTR, NME3, NNMT, NOC3L, NOL7, NONO, NOP10, NOP53, NOSTRIN, NOTCH1, NPC2, NPDC1, NPM1, NR1D1, NR2F2, NR4A1, NRIP1, NRP1, NRP2, NSA2, NSD3, NSRP1, NSUN6, NUAK1, NUCB1, NUCB2, NUCKS1, NUCLEOLIN, NUDT3, NUDT4, NUFIP2, NUPR1, OAZ1, OCIAD1, ODF2L, OGA, OS9, OSMR, OST4, P2RY1, P4HB, PA2G4, PABPC1, PAFAH1B1, PAIP2, PAK2, PALMD, PAM, PAPOLA, PARK7, PARP14, PBX1, PCBP1, PCBP2, PCDH17, PCF11, PCM1, PCMTD1, PCNP, PDCD4, PDCD6IP, PDE2A, PDE4B, PDIA3, PDIA6, PDK4, PDLIM1, PDLIM5, PDS5B, PEA15, PEBP1, PECAM1, PELI1, PER1, PERP, PF4, PFDN2, PFDN5, PFN1, PGK1, PGRMC1, PHACTR2, PHACTR4, PHF3, PHIP, PHKB, PICALM, PIK3C2A, PIK3R1, PIK3R3, PIM3, PITPNB, PJA2, PKHD1L1, PKM, PKN2, PKP4, PLAAT3, PLAT, PLCG2, PLEKHA1, PLIN2, PLK2, PLK3, PLPP1, PLPP3, PLS3, PLSCR1, PLSCR4, PLVAP, PLXND1, PMAIP1, PMP22, PNISR, PNN, PNP, PNPLA2, PNRC1, PNRC2, PODXL, POGZ, POLE4, POLK, POLR2A, POLR2L, POMP, PON2, POSTN, PPA1, PPBP, PPDPF, PPFIBP1, PPIA, PPIB, PPIG, PPP1CB, PPP1R10, PPP1R12A, PPP1R15A, PPP1R15B, PPP2CB, PPP2R2A, PPP3CA, PPP4R2, PRCP, PRDX1, PRDX2, PRDX5, PRDX6, PREX1, PREX2, PRKAR1A, PRKCH, PRKDC, PRMT1, PRMT2, PRNP, PROCR, PRP4K, PRPF38B, PRPF40A, PRRC2C, PRSS23, PRXL2A, PSAP, PSIP1, PSMA1, PSMA7, PSMB1, PSMB3, PSMB8, PSMB9, PSME1, PSME2, PTBP1, PTBP3, PTGDS, PTGES3, PTGS2, PTMA, PTMS, PTP4A2, PTPN1, PTPN12, PTPRA, PTPRB, PTPRG, PTPRM, PTTG1IP, PUM1, PURA, PXN, QKI, RAB11A, RAB13, RAB14, RAB21, RAB27A, RAB2A, RAB5A, RAB5C, RAB7A, RABAC1, RAC1, RACK1, RAD21, RALBP1, RALGAPA2, RAMP2, RAMP3, RAN, RAP1A, RAP1B, RAPGEF5, RAPH1, RASAL2, RASIP1, RB1CC1, RBBP6, RBM17, RBM25, RBM26, RBM3, RBM39, RBM5, RBM8A, RBMS2, RBMS3, RBMX, RBP7, RBX1, RDH10, RDX, REEP5, REL, RERE, RESF1, REV3L, RFC1, RGCC, RHEB, RHOA, RHOB, RHOC, RIF1, RIPOR1, RLIM, RNASE1, RND1, RND3, RNF144B, RNF145, RNF19A, RNF213, RNH1, RO60, ROBO4, ROCK1, ROCK2, RPGR, RPL10, RPL10A, RPL11, RPL12, RPL13, RPL13A, RPL14, RPL15, RPL17, RPL18, RPL18A, RPL19, RPL21, RPL22, RPL22L1, RPL23, RPL23A, RPL24, RPL26, RPL27, RPL27A, RPL28, RPL29, RPL3, RPL30, RPL31, RPL32, RPL34, RPL35, RPL35A, RPL36, RPL36A, RPL36AL, RPL37, RPL37A, RPL38, RPL39, RPL4, RPL41, RPL5, RPL6, RPL7, RPL7A, RPL8, RPL9, RPLP0, RPLP1, RPLP2, RPN2, RPS10, RPS11, RPS12, RPS13, RPS14, RPS15, RPS15A, RPS16, RPS17, RPS18, RPS19, RPS2, RPS20, RPS21, RPS23, RPS24, RPS25, RPS26, RPS27, RPS27A, RPS27L, RPS28, RPS29, RPS3, RPS3A, RPS4X, RPS4Y1, RPS5, RPS6, RPS6KA2, RPS6KA3, RPS7, RPS8, RPS9, RPSA, RRBP1, RSF1, RSL1D1, RSL24D1, RSPO3, RSRC2, RSRP1, RTF1, RTN4, RTRAF, RUNX1T1, RWDD1, RYBP, S100A10, S100A11, S100A13, S100A16, S100A6, S1PR1, SAFB2, SAP18, SARAF, SASH1, SAT1, SAV1, SBDS, SCAF11, SCARB2, SCARF1, SCN1B, SCP2, SDCBP, SEC11A, SEC14L1, SEC31A, SEC61B, SEC61G, SEC62, SEC63, SELE, SELENOF, SELENOH, SELENOK, SELENOM, SELENOP, SELENOW, SELP, SEM1, SEMA3A, SEMA6A, SEMA6B, SENP6, SEPTIN2, SEPTIN7, SERBP1, SERF2, SERINC1, SERINC3, SERP1, SERPINB1, SERPINB6, SERPINH1, SERTAD1, SESN3, SET, SETD2, SETD5, SETX, SF1, SF3B1, SF3B2, SF3B6, SFPQ, SGK1, SH3BGRL, SH3BGRL2, SH3BGRL3, SH3BP5, SH3GLB1, SHANK3, SHC1, SHROOM1, SHROOM4, SIVA1, SIX3, SKIL, SKP1, SLC12A2, SLC20A1, SLC25A3, SLC25A37, SLC25A5, SLC25A6, SLC2A3, SLC38A2, SLC3A2, SLC44A1, SLC44A2, SLC6A6, SLCO2A1, SLFN11, SLFN5, SLK, SLTM, SMAD2, SMAD6, SMAD7, SMARCA2, SMARCA5, SMCHD1, SMG1, SMURF2, SNCG, SNRNP70, SNRPB, SNRPD2, SNRPF, SNRPG, SNTB2, SNU13, SNX3, SOCS2, SOCS3, SOD1, SON, SOS1, SOX18, SOX4, SOX7, SP100, SPAG9, SPARC, SPARCL1, SPART, SPCS1, SPCS2, SPCS3, SPEN, SPNS2, SPRY1, SPTAN1, SPTBN1, SPTLC2, SQSTM1, SREK1, SRGN, SRP14, SRP9, SRPK2, SRPX, SRRM1, SRRM2, SRSF10, SRSF11, SRSF2, SRSF3, SRSF4, SRSF5, SRSF7, SRSF9, SSB, SSR2, SSR3, SSR4, ST13, ST3GAL1, STAG2, STARD8, STAT3, STAU1, STC1, STOM, SUB1, SULF2, SUMO2, SUN1, SVIP, SWAP70, SYF2, SYNCRIP, SYNE1, SYNE2, SYNGR2, SYPL1, TACC1, TAF15, TAF1D, TAF7, TAGLN2, TAMALIN, TAOK1, TAPBP, TAX1BP1, TBC1D15, TBCA, TBL1XR1, TCEA1, TCEAL4, TCEAL9, TCF25, TCF4, TCIM, TCN2, TCP1, TEAD1, TEK, TERF2IP, TFPI, TGFB1, TGFBR2, TGFBR3, TGM2, TGOLN2, THBD, THOC2, THRAP3, THSD7A, TIAL1, TIE1, TIMP1, TIMP2, TIMP3, TINAGL1, TIPARP, TJP1, TLE5, TLL1, TLN1, TLR4, TM4SF1, TM4SF18, TM9SF3, TMA7, TMBIM4, TMBIM6, TMCO1, TMED10, TMED9, TMEM109, TMEM123, TMEM14C, TMEM165, TMEM219, TMEM245, TMEM258, TMEM259, TMEM50A, TMEM59, TMEM88, TMOD3, TMSB10, TMSB4X, TMT1A, TNFAIP2, TNFAIP3, TNFRSF10D, TNFRSF1A, TNFSF10, TNPO1, TNRC6B, TNS2, TOB1, TOMM20, TOMM7, TOP1, TPI1, TPM1, TPM3, TPM4, TPR, TPST2, TPT1, TRA2A, TRA2B, TRAM1, TRIB1, TRIM44, TRIM56, TRIOBP, TRIP11, TRIP12, TRIR, TRMT112, TSC22D1, TSC22D2, TSC22D3, TSHZ2, TSPAN14, TSPAN18, TSPAN4, TSPO, TSPYL2, TTC19, TTC3, TUBA1A, TUBA1B, TUBA1C, TUBB, TUBB4B, TUBB6, TUT4, TXN, TXNIP, U2SURP, UACA, UBA52, UBB, UBC, UBE2B, UBE2D2, UBE2D3, UBE2H, UBE2S, UBL5, UBR5, UBXN1, UBXN4, UFM1, UGCG, UGP2, UPF2, UPF3A, UPP1, UQCR11, UQCRB, UQCRH, UQCRQ, USP34, USP53, USP8, UTRN, VAMP2, VAMP5, VAPA, VCAM1, VCP, VGLL4, VIM, VMP1, VPS13A, VPS13C, VPS28, VWA1, VWF, WAC, WARS1, WASF2, WDR83OS, WNK1, WSB1, WTAP, WWTR1, XAF1, XBP1, XIAP, XRCC5, XRCC6, XRN1, XRN2, YBX1, YBX3, YES1, YME1L1, YPEL2, YTHDC1, YWHAB, YWHAE, YWHAG, YWHAH, YWHAQ, YWHAZ, YY1, ZBTB10, ZBTB16, ZBTB18, ZBTB20, ZBTB38, ZBTB7A, ZC3H13, ZC3H15, ZC3HAV1, ZEB1, ZFAND5, ZFHX3, ZFP36, ZFP36L1, ZFP36L2, ZKSCAN1, ZNF207, ZNF267, ZNF292, ZNF385D, ZNF503, ZNF638, ZNF706, ZNHIT1, ZRANB2

Column: si_table_5_ddac043.xlsx-artery-gene
Caption: AMD (n = 9) and control (n = 10) donors across each cell population (**Supplementary Material, Table S5**)  Click here for additional data file
Genes (1660): A2M, AAK1, ABCB1, ABCG2, ABHD17A, ABL2, ACAP2, ACKR3, ACTB, ACTG1, ACTN4, ACTR2, ACTR3, ACVRL1, ADAM10, ADAM15, ADAMTS1, ADAMTS4, ADAMTS9, ADAR, ADCY4, ADD1, ADGRF5, ADGRG1, ADGRL4, ADIPOR2, ADIRF, ADM, AFDN, AFF1, AFF4, AHCYL1, AHNAK, AIF1L, AKAP12, AKAP13, AKAP9, AKR1C3, AKT3, ALCAM, ALDH2, ALPL, AMD1, ANAPC16, ANKRD11, ANKRD12, ANKRD17, ANP32B, ANP32E, ANXA1, ANXA2, ANXA3, ANXA5, ANXA7, AP2B1, AP2M1, APBB2, APLP2, APOL3, APOLD1, APP, APPL1, AQP1, ARF1, ARF4, ARF6, ARFGAP3, ARGLU1, ARHGAP26, ARHGAP29, ARHGAP4, ARHGAP5, ARHGDIA, ARHGDIB, ARHGEF12, ARID1B, ARID4B, ARID5A, ARID5B, ARIH1, ARL15, ARL2, ARL4A, ARL5B, ARL6IP1, ARL6IP5, ARLN, ARMCX3, ARPC1B, ARPC2, ARPC3, ARPC5, ARPP19, ARRDC3, ASAP1, ASH1L, ASXL1, ATF3, ATF4, ATL3, ATN1, ATOX1, ATP13A3, ATP1A1, ATP1B3, ATP2A2, ATP5F1A, ATP5F1B, ATP5F1C, ATP5F1D, ATP5F1E, ATP5IF1, ATP5MC2, ATP5MC3, ATP5ME, ATP5MG, ATP5MJ, ATP5MK, ATP5PD, ATP5PF, ATP5PO, ATP6AP2, ATP6V0E1, ATP6V1G1, ATRAID, ATRX, AUTS2, AZIN1, B2M, B4GALT1, BAG1, BAG3, BANF1, BAZ2B, BBLN, BBX, BCAM, BCAP29, BCAP31, BCL3, BCLAF1, BDP1, BEX3, BEX5, BGN, BHLHE40, BIRC3, BLTP1, BMPR2, BMX, BNIP2, BNIP3L, BOD1L1, BPTF, BRAF, BRD2, BRD4, BRI3, BRK1, BSG, BST2, BTF3, BTG1, BTG2, BTNL9, BZW1, C11orf58, C11orf96, C12orf57, C19orf53, C1R, C2CD4B, C5orf24, C6orf62, CALCOCO2, CALCRL, CALD1, CALM1, CALM2, CALR, CALU, CAMLG, CAMSAP2, CAMTA1, CANX, CAP1, CAPNS1, CAPZA2, CAPZB, CARD16, CARD8, CASKIN2, CASP4, CAST, CAV1, CAV2, CAVIN1, CAVIN2, CBX3, CCAR1, CCDC3, CCDC47, CCDC50, CCDC68, CCDC71L, CCDC85B, CCDC88A, CCL2, CCN1, CCN2, CCNI, CCNL1, CCNY, CCSER2, CCT6A, CD151, CD2AP, CD34, CD46, CD55, CD59, CD63, CD74, CD81, CD9, CD93, CD99, CDA, CDC37, CDC42, CDC42BPA, CDC42EP3, CDC50A, CDH5, CDK17, CDKN1A, CDKN1B, CDKN1C, CDV3, CEBPB, CEBPD, CEBPZ, CEP350, CERT1, CFAP36, CFAP97, CFDP1, CFH, CFL1, CFLAR, CGGBP1, CHCHD2, CHD1, CHD2, CHD4, CHD9, CHMP2A, CHMP3, CHMP5, CHSY1, CHURC1, CIRBP, CLDN5, CLEC14A, CLEC2B, CLEC3B, CLIC1, CLIC4, CLK1, CLTA, CLTC, CLU, CMIP, CMPK1, CMTM6, CMTM8, CNBP, CNDP2, CNN3, CNOT2, CNOT6L, CNOT8, COBLL1, COL18A1, COL4A1, COL8A1, COMMD6, COMT, COPE, COPS9, COX17, COX4I1, COX5A, COX5B, COX6A1, COX6B1, COX6C, COX7A1, COX7A2, COX7A2L, COX7B, COX7C, COX8A, COXFA4, CP, CPD, CPEB4, CPNE3, CPNE8, CREBRF, CRIM1, CRIP2, CRK, CRYBG3, CSDE1, CSF3, CSNK1A1, CSRNP1, CSRP2, CST3, CSTB, CTNNA1, CTNNAL1, CTNNB1, CTNND1, CTSB, CTSC, CTSD, CTSL, CTSZ, CTTNBP2NL, CWF19L2, CX3CL1, CXCL1, CXCL12, CXCL2, CXCL3, CXCL8, CYB5A, CYB5R3, CYBA, CYCS, CYLD, CYP1B1, CYP26B1, CYSTM1, CYYR1, DAB2, DAD1, DAP, DAZAP2, DBI, DDAH2, DDIT3, DDIT4, DDX17, DDX18, DDX21, DDX24, DDX3X, DDX46, DDX5, DDX6, DEK, DEPP1, DHX36, DICER1, DKK2, DLC1, DLL4, DNAJA1, DNAJB1, DNAJB14, DNAJB4, DNAJB6, DNAJB9, DNAJC1, DNAJC15, DNAJC3, DNAJC8, DNASE1L3, DNTTIP2, DOCK9, DPYSL2, DRAP1, DST, DSTN, DUSP1, DUSP5, DUSP6, DUT, DYNC1H1, DYNC1I2, DYNC1LI2, DYNLL1, DYNLRB1, DYNLT3, ECE1, ECSCR, EDF1, EDN1, EDNRB, EEA1, EEF1A1, EEF1B2, EEF1D, EEF2, EFCAB14, EFEMP1, EFNA1, EFNB2, EGFL7, EGR1, EHD4, EID1, EIF1, EIF1AX, EIF1B, EIF2AK2, EIF2S2, EIF3A, EIF3D, EIF3E, EIF3F, EIF3G, EIF3H, EIF3I, EIF3J, EIF3K, EIF3L, EIF4A2, EIF4A3, EIF4B, EIF4G2, EIF4H, EIF5, EIF5A, EIF5B, ELF1, ELF2, ELK3, ELK4, ELN, ELOB, ELOC, ELOVL7, EMCN, EMP1, EMP2, EMP3, ENG, ENO1, ENSA, ENTPD1, ENY2, EPAS1, EPC1, EPHX1, ERBIN, ERF, ERG, ERH, ESAM, ETS1, ETS2, EVA1C, EWSR1, EXOC6, F8, FAM107A, FAM133B, FAM3C, FAU, FBLN2, FBLN5, FCGRT, FCHO2, FCN3, FDPS, FERMT2, FEZ2, FGF2, FGFR1OP2, FGL2, FILIP1, FILIP1L, FIS1, FKBP1A, FKBP2, FKBP5, FKBP9, FLNA, FLNB, FLOT1, FLT1, FMO2, FN1, FNBP4, FNDC3B, FNIP2, FOS, FOSB, FOSL2, FOXC1, FOXN3, FOXO1, FOXO3, FOXP1, FRMD4B, FRYL, FTH1, FTL, FURIN, FUS, FXR1, FXYD5, FYN, G3BP1, G3BP2, GABARAPL1, GABARAPL2, GADD45A, GADD45B, GADD45GIP1, GALNT15, GAPDH, GARRE1, GAS6, GASK1B, GATA2, GATAD1, GBP1, GBP4, GCC2, GDI2, GFOD1, GGNBP2, GIMAP1, GIMAP4, GIMAP7, GIMAP8, GINM1, GJA1, GJA4, GJA5, GLG1, GLS, GLUL, GNAI2, GNAI3, GNAQ, GNAS, GNB1, GNB2, GNB4, GNG11, GNG5, GOLGA4, GOLGB1, GOLIM4, GPBP1, GPIHBP1, GPX4, GRB10, GRN, GSN, GSTO1, GSTP1, GTF2I, GUCY1A1, GUK1, GYPC, H1-10, H1-2, H2AZ1, H2AZ2, H3-3A, H3-3B, H4C3, HADHA, HAPSTR1, HBEGF, HBP1, HDAC7, HDGF, HDGFL3, HDLBP, HEG1, HERC2, HERPUD1, HES1, HES4, HEXIM1, HEY1, HIF3A, HINT1, HIP1, HIPK2, HIPK3, HLA-A, HLA-B, HLA-C, HLA-DMA, HLA-DPA1, HLA-DPB1, HLA-DQB1, HLA-DRA, HLA-DRB1, HLA-DRB5, HLA-E, HLA-F, HMGB1, HMGB2, HMGN1, HMGN2, HMGN3, HNRNPA0, HNRNPA1, HNRNPA2B1, HNRNPA3, HNRNPAB, HNRNPC, HNRNPD, HNRNPDL, HNRNPF, HNRNPH1, HNRNPH3, HNRNPK, HNRNPM, HNRNPR, HNRNPU, HOOK3, HP1BP3, HPCAL1, HSBP1, HSD17B12, HSP90AA1, HSP90AB1, HSP90B1, HSPA1A, HSPA1B, HSPA5, HSPA8, HSPA9, HSPB1, HSPD1, HSPE1, HSPG2, HSPH1, HYAL2, ICAM1, ICAM2, ICAM4, ID1, ID2, ID3, IDI1, IER2, IER3, IER5, IER5L, IFI16, IFI27, IFI44L, IFI6, IFITM1, IFITM2, IFITM3, IFNAR1, IFNGR1, IFRD1, IGFBP3, IGFBP4, IGFBP7, IK, IL13RA1, IL32, IL33, IL4R, IL6, IL6ST, ILF2, ILF3, INSIG1, INSR, INTS6, IQGAP1, IRAK3, IRF1, IRF2BP2, ISCU, ISG15, ITGA1, ITGA5, ITGA6, ITGAV, ITGB1, ITIH5, ITM2A, ITM2B, ITPKC, ITPRID2, ITPRIP, ITSN2, IVNS1ABP, JAG1, JAG2, JAK1, JAM2, JCAD, JMJD1C, JTB, JUN, JUNB, JUND, KANSL1, KAT6A, KBTBD2, KCNJ2, KCTD10, KCTD12, KDELR1, KDELR2, KDM6B, KDR, KHDRBS1, KIDINS220, KIF5B, KLF10, KLF2, KLF3, KLF4, KLF6, KLF7, KLF9, KMT2A, KMT2C, KMT2E, KPNA4, KPNB1, KRAS, KRT10, KRTCAP2, KTN1, LAMB2, LAMP1, LAMP2, LAMTOR4, LAMTOR5, LAP3, LAPTM4A, LARP7, LARS1, LDB2, LDHA, LDLR, LEPR, LEPROT, LGALS1, LGALS3, LHFPL6, LIFR, LIMA1, LIMCH1, LIMS1, LIMS2, LMAN1, LMCD1, LMNA, LMO2, LMO4, LPAR6, LPCAT2, LPGAT1, LPP, LRG1, LRP10, LRRC32, LRRC8A, LRRFIP1, LTBP4, LTC4S, LUC7L3, LUZP1, LY6E, LYST, MACF1, MAFF, MAGED2, MALL, MAN1A1, MAP1LC3B, MAP3K11, MAP4, MAP4K4, MAPK3, MARCHF6, MARCHF7, MARCKS, MARCKSL1, MAST4, MAT2A, MBD2, MBNL1, MCAM, MCL1, MCTP1, MDM4, MECOM, MED13, MED13L, MED4, MEF2A, MEF2C, MESD, METAP2, METRNL, MGAT1, MGP, MGST2, MGST3, MIDN, MIER1, MIF, MKLN1, MKNK2, MMRN1, MMRN2, MORF4L1, MORF4L2, MPHOSPH8, MPZL2, MRFAP1, MRPL33, MRTFB, MSI2, MSN, MSRB3, MSX1, MT-ATP6, MT-ATP8, MT-CO1, MT-CO2, MT-CO3, MT-CYB, MT-ND1, MT-ND2, MT-ND3, MT-ND4, MT-ND4L, MT-ND5, MT-ND6, MT1E, MT1M, MT1X, MT2A, MTCH1, MTDH, MTPN, MTRF1L, MTUS1, MX1, MXD4, MYCBP2, MYCT1, MYH9, MYL12A, MYL12B, MYL6, MYLIP, MYO10, MYOF, MZT2B, N4BP2L2, NAA10, NAA38, NACA, NAMPT, NAP1L1, NASP, NCKAP1, NCOA3, NCOA7, NCOR1, NDFIP1, NDRG1, NDUFA1, NDUFA11, NDUFA12, NDUFA13, NDUFA3, NDUFB1, NDUFB10, NDUFB2, NDUFB4, NDUFB7, NDUFB8, NDUFB9, NDUFC1, NDUFC2, NDUFS5, NDUFS6, NECTIN2, NEDD8, NEDD9, NEK7, NEMF, NES, NFAT5, NFE2L1, NFE2L2, NFIA, NFIB, NFIC, NFKBIA, NFKBIZ, NHERF2, NIPBL, NKTR, NME3, NNMT, NOL7, NONO, NOP10, NOP53, NOS3, NOTCH1, NOTCH4, NPC2, NPDC1, NPM1, NPTN, NR4A1, NR4A2, NRARP, NRIP1, NRP1, NSA2, NSD3, NSRP1, NSUN6, NUAK1, NUCB1, NUCB2, NUCKS1, NUCLEOLIN, NUDC, NUDT4, NUFIP2, OAZ1, OAZ2, OCIAD1, ODF2L, OGA, OGN, OMD, OS9, OSMR, OST4, P4HB, PA2G4, PABPC1, PAFAH1B1, PAIP2, PAK2, PALMD, PAPOLA, PAPSS1, PARK7, PARP14, PCBP1, PCBP2, PCDH1, PCDH10, PCDH17, PCF11, PCM1, PCMTD1, PCNP, PCSK5, PDAP1, PDCD4, PDCD5, PDCD6IP, PDE4B, PDIA3, PDIA6, PDK4, PDLIM1, PDLIM5, PDZD2, PEA15, PEBP1, PECAM1, PELI1, PFDN1, PFDN2, PFDN5, PFN1, PGK1, PGRMC1, PGRMC2, PHACTR2, PHACTR4, PHC2, PHF3, PHIP, PI16, PICALM, PIK3C2A, PIK3C2B, PIK3R3, PIM3, PINK1, PITPNB, PJA2, PKIG, PKM, PKN2, PKP4, PLAAT3, PLAT, PLCG2, PLEC, PLK2, PLK3, PLLP, PLPP1, PLPP3, PLS3, PLSCR1, PLSCR4, PLVAP, PLXNA2, PLXND1, PMP22, PNISR, PNN, PNP, PNPLA8, PNRC1, PNRC2, PODXL, POLE4, POLR2A, POLR2L, POMP, PON2, PPA1, PPDPF, PPFIBP1, PPIA, PPIB, PPIG, PPP1CB, PPP1R10, PPP1R12A, PPP1R14A, PPP1R15A, PPP1R15B, PPP2CB, PPP2R2A, PRDX1, PRDX2, PRDX5, PRDX6, PREX1, PREX2, PRKAR1A, PRKDC, PRMT1, PRMT2, PROCR, PRP4K, PRPF38B, PRPF40A, PRRC2C, PRSS23, PRXL2A, PSAP, PSIP1, PSMA1, PSMA3, PSMA4, PSMA7, PSMB1, PSMB3, PSMB4, PSMB6, PSMB8, PSMB9, PSMC6, PSMD8, PSME1, PSME2, PTBP1, PTBP3, PTGDS, PTGES3, PTGS2, PTMA, PTMS, PTP4A2, PTPN12, PTPRA, PTPRB, PTPRG, PTPRM, PTTG1IP, PUM1, PURA, PXN, PYURF, QKI, RAB11A, RAB13, RAB14, RAB1A, RAB21, RAB27A, RAB2A, RAB5A, RAB5C, RAB7A, RABAC1, RAC1, RACK1, RAD21, RAD23A, RALB, RALBP1, RALGAPA1, RAMP2, RAMP3, RAN, RANBP2, RAP1A, RAP1B, RAPGEF1, RAPGEF2, RAPGEF5, RASGRF2, RASIP1, RB1CC1, RBBP6, RBM17, RBM25, RBM3, RBM39, RBM5, RBM8A, RBMS2, RBMS3, RBMX, RBX1, RDX, REEP5, REL, RELL1, REV3L, REXO2, RFC1, RGCC, RHEB, RHOA, RHOB, RHOC, RIF1, RILPL2, RIPOR1, RLIM, RNASE1, RND1, RND3, RNF144B, RNF145, RNF19A, RNF213, RNH1, RO60, ROBO4, ROCK1, ROCK2, ROMO1, RPGR, RPL10, RPL10A, RPL11, RPL12, RPL13, RPL13A, RPL14, RPL15, RPL17, RPL18, RPL18A, RPL19, RPL21, RPL22, RPL22L1, RPL23, RPL23A, RPL24, RPL26, RPL27, RPL27A, RPL28, RPL29, RPL3, RPL30, RPL31, RPL32, RPL34, RPL35, RPL35A, RPL36, RPL36A, RPL36AL, RPL37, RPL37A, RPL38, RPL39, RPL4, RPL41, RPL5, RPL6, RPL7, RPL7A, RPL8, RPL9, RPLP0, RPLP1, RPLP2, RPN2, RPS10, RPS11, RPS12, RPS13, RPS14, RPS15, RPS15A, RPS16, RPS17, RPS18, RPS19, RPS2, RPS20, RPS21, RPS23, RPS24, RPS25, RPS26, RPS27, RPS27A, RPS27L, RPS28, RPS29, RPS3, RPS3A, RPS4X, RPS5, RPS6, RPS6KA2, RPS6KA3, RPS7, RPS8, RPS9, RPSA, RRAS, RRBP1, RSF1, RSL24D1, RSRC2, RSRP1, RTF1, RTN4, RTRAF, RUNX1T1, RWDD1, RYBP, S100A10, S100A11, S100A13, S100A16, S100A6, S1PR1, SAP18, SAR1A, SARAF, SASH1, SAT1, SAV1, SBDS, SCAF11, SCARB2, SCML1, SCP2, SDCBP, SEC11A, SEC14L1, SEC31A, SEC61B, SEC61G, SEC62, SELE, SELENOF, SELENOH, SELENOK, SELENOM, SELENOP, SELENOS, SELENOW, SELP, SEM1, SEMA3G, SEMA6B, SENP6, SEPTIN7, SERBP1, SERF2, SERINC1, SERINC3, SERP1, SERPINB1, SERPINB6, SERPINB9, SERPINE1, SERPINE2, SERPING1, SERPINH1, SERTAD1, SET, SETBP1, SETD5, SETX, SF1, SF3B1, SF3B2, SF3B6, SFPQ, SGK1, SH3BGRL, SH3BGRL2, SH3BGRL3, SH3BP5, SH3GLB1, SHANK3, SHE, SHOC2, SHROOM1, SHROOM4, SIX3, SKI, SKIL, SKP1, SLC12A2, SLC20A1, SLC25A3, SLC25A37, SLC25A5, SLC25A6, SLC2A1, SLC2A3, SLC38A2, SLC3A2, SLC44A2, SLC6A6, SLCO2A1, SLCO4A1, SLFN11, SLFN5, SLIRP, SLK, SLTM, SMAD6, SMAD7, SMARCA2, SMARCA5, SMC3, SMG1, SMIM14, SNRK, SNRNP70, SNRPB, SNRPD2, SNRPD3, SNRPF, SNRPG, SNU13, SNX3, SNX6, SOCS2, SOCS3, SOD1, SOD2, SON, SOS1, SOX17, SOX18, SOX7, SP100, SPAG9, SPARC, SPARCL1, SPCS1, SPCS2, SPCS3, SPEN, SPRY1, SPTAN1, SPTBN1, SQSTM1, SREK1, SRGN, SRI, SRP14, SRP72, SRP9, SRPX, SRRM1, SRRM2, SRSF10, SRSF11, SRSF2, SRSF3, SRSF4, SRSF5, SRSF7, SRSF9, SSB, SSBP1, SSR2, SSR4, ST13, ST6GALNAC3, STAG2, STAT3, STAU1, STC1, STMN1, STOM, STX12, SUB1, SUGT1, SULF2, SUMO2, SUN1, SWAP70, SYF2, SYNCRIP, SYNE1, SYNE2, SYNGR2, SYNJ2, SYNPO, SYPL1, TACC1, TAF15, TAF1D, TAF7, TAGLN, TAGLN2, TAMALIN, TAOK1, TAP1, TAPBP, TAX1BP1, TBC1D15, TBCA, TCEA1, TCEAL4, TCEAL9, TCF25, TCF4, TCIM, TCP1, TEK, TERF2IP, TFPI, TGFB1, TGFBR2, TGFBR3, TGM2, TGOLN2, THBD, THBS1, THOC2, THRAP3, THSD7A, TIE1, TIFA, TIMP1, TIMP2, TIMP3, TINAGL1, TJP1, TLE5, TLN1, TM4SF1, TM4SF18, TM9SF3, TMA7, TMBIM4, TMBIM6, TMCC3, TMCO1, TMED10, TMED9, TMEM100, TMEM109, TMEM123, TMEM14C, TMEM165, TMEM219, TMEM245, TMEM258, TMEM50A, TMEM59, TMEM88, TMOD3, TMSB10, TMSB4X, TMT1A, TMTC1, TNFAIP2, TNFAIP3, TNFRSF10D, TNFRSF1A, TNFRSF1B, TNFSF10, TNRC6B, TNS1, TNS2, TOB1, TOMM20, TOMM7, TOP1, TPI1, TPM1, TPM2, TPM3, TPM4, TPR, TPST2, TPT1, TRA2A, TRA2B, TRAM1, TRIB1, TRIM44, TRIM56, TRIP11, TRIP12, TRIR, TRMT112, TSC22D1, TSC22D2, TSC22D3, TSPAN14, TSPAN7, TSPO, TTC3, TUBA1A, TUBA1B, TUBA1C, TUBB, TUBB4B, TUT4, TXN, TXNIP, TYMP, U2SURP, UACA, UBA52, UBALD2, UBB, UBC, UBE2B, UBE2D2, UBE2D3, UBE2J1, UBE2S, UBL5, UBR5, UBXN1, UBXN4, UFM1, UGCG, UPF2, UPF3A, UPP1, UQCR11, UQCRB, UQCRH, UQCRQ, USP34, USP53, UTRN, VAMP2, VAMP5, VAPA, VCAM1, VCP, VDAC2, VEGFC, VGLL4, VIM, VMP1, VPS13C, VPS28, VSIR, VWF, WAC, WARS1, WASF2, WDR83OS, WNK1, WSB1, WTAP, WWTR1, XAF1, XBP1, XIAP, XRCC5, XRCC6, XRN1, XRN2, YBX1, YBX3, YES1, YME1L1, YPEL5, YTHDC1, YWHAB, YWHAE, YWHAG, YWHAH, YWHAQ, YWHAZ, YY1, ZBTB10, ZBTB16, ZBTB20, ZBTB38, ZBTB7A, ZC3H13, ZC3H15, ZC3HAV1, ZEB1, ZFAND2A, ZFAND5, ZFP36, ZFP36L1, ZFP36L2, ZNF207, ZNF503, ZNF638, ZNF706, ZNHIT1, ZRANB2
